Paper: PMC8640246
Gene lists read by software from the paper's tables and supplementary files (Rummagene). Names were converted to human gene symbols, whatever the organism studied; row order is not kept.

Column: fbioe-09-775309.nxml--CAR
Caption: defeat of the GVHD progress as well as possible rejection following CAR-T cell therapy (**Table 2**)  Overview of the application of CRISPR/Cas9 to generate universal-CAR T cellsCD19CD7CD22EGFRvIIICD133PSCAMesothelinGanglioside G(D2)
Genes (5): PSCA, PROM1, CD19, CD22, CD7
